Paper: PMC11300364
Gene lists read by software from the paper's tables and supplementary files (Rummagene). Names were converted to human gene symbols, whatever the organism studied; row order is not kept.

Column: fphar-15-1360607.nxml-TABLE_1-Regulator
Genes (8): YTHDF1, WTAP, EIF3B, YTHDF2, METTL3, ALKBH5, YTHDF3, FTO

Column: fphar-15-1360607.nxml-TABLE_2-Regulator
Genes (6): ALKBH5, METTL3, YTHDF2, YTHDF1, WTAP, FTO
